Paper: PMC11680169
Gene lists read by software from the paper's tables and supplementary files (Rummagene). Names were converted to human gene symbols, whatever the organism studied; row order is not kept.

Column: vetsci-11-00651.nxml-Table_1-Gene_Name
Genes (12): CARD6, CNKSR2, ANK2, CDH19, CA10, KCNAB1, PRKG1, TLR2, STXBP6, PRELP, TRIB3, ALDH1L2
